Gene lists read by software from the paper's tables and supplementary files (Rummagene). Names were converted to human gene symbols, whatever the organism studied; row order is not kept.

Genes (321): ABCE1, ACAT2, AFG2A, ALDH16A1, ALG10, ALG10B, ANLN, AP4B1, APOBEC3B, APOBEC3D, ARHGAP11A, ARHGEF39, ARL13B, AURKA, AURKB, BARD1, BIRC5, BLM, BORA, BRCA2, BRIP1, BUB1, BUB1B, C4orf46, C5orf34, CAMLG, CBX5, CCDC25, CCDC28A, CCDC34, CCDC82, CCNA2, CCNB1, CCNB2, CDC20, CDC23, CDC25C, CDC6, CDC7, CDCA2, CDCA3, CDCA5, CDK2, CDKN3, CENPF, CENPK, CENPM, CENPO, CENPQ, CENPS, CENPU, CEP55, CHEK2, CIP2A, CKAP2L, CKS2, CLP1, CLSPN, CNPY4, CSE1L, CSTF3, CWF19L1, DBF4B, DCDC1, DCK, DDB2, DDIAS, DDX11, DEPDC1, DEPDC1B, DEPDC4, DHRS7B, DLGAP5, DNAAF10, DPYSL2, DROSHA, DSCC1, EED, EME1, EPM2AIP1, FAM111A, FAM111B, FANCG, FBXO5, FEN1, FIGN, FNTB, FOXM1, FOXRED1, FUBP1, GEN1, GGH, GIN1, GINS1, GINS3, GINS4, GMNN, GPD2, GPHN, H1-3, H1-5, H2AC12, H2AC13, H2AC14, H2AC25, H2AC6, H2AC8, H2AZ1, H2BC11, H2BC12L, H2BC15, H2BC18, H2BC5, H2BC6, H3-4, H3C1, H3C15, H3C3, H3C6, H3C8, H4C14, HASPIN, HAT1, HAUS6, HAUS8, HELLS, HIRIP3, HLTF, HMMR, ID3, IER5, IMMT, ING1, IQGAP3, ITGB3BP, KAT7, KDM4D, KIAA0825, KIF11, KIF14, KIF18A, KIF20B, KIF2C, KIF4A, KNL1, KNTC1, KPNA2, LIN52, LIN9, LRR1, LRRC49, LSM3, LTN1, MAD2L1, MASTL, MCM2, MCM8, MDH1, MED30, MELK, METTL13, MGME1, MIS18A, MIS18BP1, MMS22L, MND1, MNS1, MRE11, MRPL13, MRPS11, MRPS33, MUTYH, NASP, NCAPD2, NCAPG, NCAPG2, NCAPH, NCBP1, NEIL3, NEMP1, NIF3L1, NOTCH2, NSUN6, NUDT1, NUDT15, NUF2, NUMA1, NUP107, NUP205, NUP85, OARD1, ORC1, ORC3, ORC6, PALB2, PARG, PARPBP, PBK, PCNA, PDE4DIP, PEX2, PFAS, PIF1, PIM1, PLK1, PLK4, POC1A, POLA2, POLD1, POLE2, POLQ, POP7, PPIH, PPP1R12B, PRIM2, PSMC3IP, PSMG2, PTTG1, RAB21, RAD21, RAD51, RAD51C, RAD54B, RAD54L, RANGAP1, RBL1, RBM14, RBM22, RBMX, RCCD1, RDM1, RECQL, REEP4, RFC3, RFC4, RIF1, RMI1, RNASEH2A, RPA2, RPL38, RPRD2, RRM1, RRM2, RTEL1, RTKN2, RUNX1, SACK1D, SAE1, SASS6, SCLT1, SCML1, SELENOK, SEM1, SGO1, SHCBP1, SHQ1, SKA3, SLC35E3, SLX4IP, SMC1A, SMC2, SNIP1, SNRPB, SNRPE, SOCS4, SPAG5, SPDL1, SPICE1, SRBD1, SRP9, STIL, STMN1, SYNGR4, TAF1A, TBC1D31, TIAL1, TIMELESS, TK1, TMEM237, TMPO, TPX2, TRAIP, TRIP13, TROAP, TTK, TUBA1B, TUBB6, UBE2C, UBE2T, USP1, USP37, USP51, WDR18, WDR62, WDR76, WDR81, WEE1, WRAP53, XRCC2, XRCC4, YEATS4, ZGRF1, ZNF180, ZNF217, ZNF266, ZNF300, ZNF367, ZNF473, ZNF530, ZNF551, ZNF684, ZNF688, ZNF701, ZNF789, ZNG1A, ZNG1B, ZNG1C, ZNG1E, ZRANB3, ZWILCH, ZWINT
Column: 41594_2023_942_MOESM4_ESM.xlsx-Table_S12-Gene_stable_ID
Caption: might be overrepresented in DDR gene promoters. An unbiased DNA-motif enrichment analysis of the 2**1**  Supplementary tables 1–13

Genes (326): ABCE1, ACAT2, AFG2A, ALDH16A1, ALG10, ALG10B, ANLN, AP4B1, APOBEC3B, APOBEC3D, ARHGAP11A, ARHGEF39, ARL13B, AURKA, AURKB, BARD1, BIRC5, BLM, BORA, BRCA2, BRIP1, BUB1, BUB1B, C4orf46, C5orf34, CAMLG, CBX5, CCDC25, CCDC28A, CCDC34, CCDC82, CCNA2, CCNB1, CCNB2, CDC20, CDC23, CDC25C, CDC6, CDC7, CDCA2, CDCA3, CDCA5, CDK2, CDKN3, CENPF, CENPK, CENPM, CENPO, CENPQ, CENPS, CENPU, CEP55, CHEK2, CIP2A, CKAP2L, CKS2, CLP1, CLSPN, CNPY4, CSE1L, CSTF3, CWF19L1, DBF4B, DCDC1, DCK, DDB2, DDIAS, DDX11, DEPDC1, DEPDC1B, DEPDC4, DHRS7B, DLGAP5, DNAAF10, DPYSL2, DROSHA, DSCC1, EED, EME1, EPM2AIP1, FAM111A, FAM111B, FANCG, FBXO5, FEN1, FIGN, FNTB, FOXM1, FOXRED1, FUBP1, GEN1, GGH, GIN1, GINS1, GINS3, GINS4, GMNN, GPD2, GPHN, H1-3, H1-5, H2AC12, H2AC13, H2AC14, H2AC25, H2AC6, H2AC8, H2AZ1, H2BC11, H2BC12L, H2BC15, H2BC18, H2BC5, H2BC6, H3-4, H3C1, H3C15, H3C3, H3C6, H3C8, H4C14, HASPIN, HAT1, HAUS6, HAUS8, HELLS, HIRIP3, HLTF, HMMR, ID3, IER5, IMMT, ING1, IQGAP3, ITGB3BP, KAT7, KDM4D, KIAA0825, KIAA1143, KIF11, KIF14, KIF18A, KIF20B, KIF2C, KIF4A, KIFC1, KNL1, KNTC1, KPNA2, LIN52, LIN9, LRR1, LRRC49, LSM3, LTN1, MAD2L1, MASTL, MCM2, MCM8, MDH1, MED30, MELK, METTL13, MGME1, MIS18A, MIS18BP1, MMS22L, MND1, MNS1, MRE11, MRPL13, MRPS11, MRPS33, MUTYH, NASP, NCAPD2, NCAPG, NCAPG2, NCAPH, NCBP1, NEIL3, NEMP1, NEU1, NIF3L1, NOTCH2, NSUN6, NUDT1, NUDT15, NUF2, NUMA1, NUP107, NUP205, NUP85, OARD1, ORC1, ORC3, ORC6, PALB2, PARG, PARPBP, PBK, PCNA, PDE4DIP, PEX2, PFAS, PIF1, PIM1, PLK1, PLK4, POC1A, POLA2, POLD1, POLE2, POLQ, POP7, PPIH, PPP1R12B, PRIM2, PSMC3IP, PSMG2, PTTG1, RAB21, RAD21, RAD51, RAD51C, RAD54B, RAD54L, RANGAP1, RBL1, RBM14, RBM22, RBMX, RCCD1, RDM1, RECQL, REEP4, RFC3, RFC4, RIF1, RMI1, RNASEH2A, RNF5, RPA2, RPL38, RPRD2, RRM1, RRM2, RTEL1, RTKN2, RUNX1, SACK1D, SAE1, SASS6, SCLT1, SCML1, SELENOK, SEM1, SGO1, SHCBP1, SHQ1, SKA1, SKA3, SLC35E3, SLX4IP, SMC1A, SMC2, SNIP1, SNRPB, SNRPE, SOCS4, SPAG5, SPC25, SPDL1, SPICE1, SRBD1, SRP9, STIL, STMN1, SYNGR4, TAF1A, TBC1D31, TIAL1, TIMELESS, TK1, TMEM237, TMPO, TPX2, TRAIP, TRIP13, TROAP, TTK, TUBA1B, TUBB6, UBE2C, UBE2T, USP1, USP37, USP51, WDR18, WDR62, WDR76, WDR81, WEE1, WRAP53, XRCC2, XRCC4, YEATS4, ZGRF1, ZNF180, ZNF217, ZNF266, ZNF300, ZNF367, ZNF473, ZNF530, ZNF551, ZNF684, ZNF688, ZNF701, ZNF789, ZNG1A, ZNG1B, ZNG1E, ZRANB3, ZWILCH, ZWINT
Column: 41594_2023_942_MOESM4_ESM.xlsx-Table_S12-Gene_name
Caption: might be overrepresented in DDR gene promoters. An unbiased DNA-motif enrichment analysis of the 2**1**  Supplementary tables 1–13

Paper: PMC10113156
